Source: Rummagene, which extracts columns of genes from supplementary tables. Genes are given as human symbols even where the study used another organism, and not in the table's order.

Genes (10): FGFR2 ASCL1 CD274 HES1 FGFR1 PTEN RB1 POU2F3 YAP1 TP53
Column: tlcr-12-12-2412.nxml--Antibody
Caption: in 6/49 cases. Five cases (5/49) expressed POU2F3, two of them also expressing NeuroD1 (**Table 3**)  Expression of different proteins in SCLC and LCNEC, in the test-set and the validation-set, respectivelyASCL1NeuroDPOU2F3ASCL1/NeuroDATOH1YAP1TAZHES1AURKAFGFR1FGFR2PD-L1C-MYCL-MYCN-MYC

Genes (9): CD274 AURKA ASCL1 ATOH1 FGFR2 FGFR1 YAP1 POU2F3 HES1
Column: tlcr-12-12-2412.nxml--Gene_marker

Paper: PMC10775006
